Paper: PMC4872077
Gene lists read by software from the paper's tables and supplementary files (Rummagene). Names were converted to human gene symbols, whatever the organism studied; row order is not kept.

Column: supp_gkw011_nar-03443-f-2015-File015.xls-Development_Gene_List-Supplementary_Table_6_Conserved_orthologous_genes_with_PQSs_and_GO_terms_related_to_Development
Caption: SUPPLEMENTARY DATA
Genes (118): ACAN ACTR3 ADAM10 ANK3 APBA1 APC APH1B ARID1A ATF1 BARHL1 BCL11B BMP1 CACNA1F CCND1 CDH1 CDKN1B CELSR2 CELSR3 COL2A1 CTNNA2 DKK1 DLK2 DNMT3A DUSP6 ECE1 EFNB3 EGFR EYA4 FHL2 FNDC3B FOXF2 FOXN4 FOXP1 FOXP2 FZD5 GAL3ST1 GDNF GNAQ HCN3 HDAC4 HOXB6 HOXC8 IGF2 INHBA INPP5K JAK3 JPH1 JUN JUND KDM1B KIAA1217 KIF26A L1CAM LIFR LINGO1 LMX1A M6PR MAL MAP3K1 MAPK1 MAPK14 MEF2D MEIS1 MEOX2 MSI2 MST1R NAV1 NF1 NID1 NIPBL NOG NR2E1 NR5A1 NRP1 NRXN1 NRXN2 NUMBL OTX2 PDLIM3 PRDM6 PRELP PRPH PTK7 PTX3 PYGO2 QKI RAPGEF4 RARG RASGRP4 RBPJ ROBO2 RORA RXRA SEMA5A SEMA6D SHANK3 SHOX2 SIK1 SLC22A5 SLIT1 SMAD4 SPRED2 SRC SRF TBX5 TEAD1 TERF2 TLE3 USF2 VAV1 VPS33A WT1 WWOX YWHAH YY1 ZBTB7A ZEB1 ZNF423
